Source: Rummagene, which extracts columns of genes from supplementary tables. Genes are given as human symbols even where the study used another organism, and not in the table's order.

Genes (1886): A4GNT AADACL3 AAGAB AASDHPPT AASS ABCA5 ABCC2 ABCC9 ABCD1 ABCD2 ABCG8 ABHD6 ABITRAM ABLIM3 ACAD9 ACOD1 ACP2 ACSL4 ACSS1 ACTL10 ADAM19 ADAM30 ADAMTS17 ADAMTS2 ADAMTSL3 ADAMTSL4 ADAP2 ADCY1 ADCYAP1R1 ADGRG1 ADGRG2 ADIG ADORA1 ADPGK ADSL AGFG2 AGL AGO4 AGPS AHCYL2 AHNAK AIPL1 AJAP1 AK2 AK5 AKAP12 AKAP19 AKR1B1 AKR1C2 AKR7A2 AKT3 ALAD ALDH18A1 ALDH1A2 ALDH4A1 ALG10B ALPK1 ALS2CL ALX4 AMER1 AMN AMPD2 ANGPT4 ANK2 ANKIB1 ANKRD10 ANKRD13B ANKRD16 ANKRD29 ANKRD33B ANKRD46 ANKRD52 ANO10 ANO3 ANP32A AP1S3 AP3B1 APEH APH1A APOBEC4 APOC2 APOC3 APTX AQP1 AQP5 ARF6 ARFGAP2 ARFGEF2 ARHGAP17 ARHGAP18 ARHGAP26 ARHGAP31 ARHGEF5 ARHGEF9 ARL10 ARL2 ARMH3 ARNT2 ARPC4 ARPC4-TTLL3 ARPIN ARRB1 ARSB ARSD ART4 ASB1 ASB16 ASIC2 ASPH ASXL1 ATCAY ATF6 ATF7IP2 ATG2B ATOSB ATP11B ATP11C ATP2A3 ATP2B3 ATP5F1A ATP5F1D ATP5MC3 ATP6V0A1 ATP6V0D1 ATP8B2 ATP9B ATPSCKMT ATXN7L1 AVPR1A AZIN1 B4GALNT3 B4GALT5 BAALC BACH1 BACH2 BAHD1 BARHL1 BCL2 BCL2L1 BDNF BEAN1 BEND2 BLOC1S3 BMP10 BMP2 BMP5 BMPER BMPR1A BNC2 BNIP2 BOC BOD1L2 BOK BORCS7 BPIFA1 BPNT2 BRCA2 BRCC3 BTBD3 BTBD6 BTC BTNL3 C10orf105 C10orf53 C10orf67 C11orf86 C19orf44 C1QTNF3 C1orf116 C1orf35 C2CD2 C2CD2L C2orf68 C2orf72 C3orf38 C3orf62 C3orf85 C4orf33 C5orf22 C5orf46 C5orf63 C7 C8orf33 C8orf74 C9orf85 CA13 CAAP1 CABLES1 CACNB1 CACNG5 CACNG6 CADPS CALCRL CALD1 CALM1 CALN1 CAPN13 CAPZA1 CARF CARS2 CASC3 CASP2 CASR CASTOR1 CATSPER3 CAV1 CBFA2T2 CBL CBX3 CBX5 CCDC13 CCDC149 CCDC174 CCDC70 CCDC80 CCDC86 CCDC88A CCDC9 CCDC93 CCL22 CCN4 CCNG2 CCNI CCNJ CCNY CCP110 CCR9 CCS CCT5 CCT8 CD1D CD248 CD2AP CD300LB CD4 CD80 CD83 CD8A CD9 CD93 CD96 CDC25A CDC37L1 CDCA2 CDH1 CDH10 CDH16 CDH5 CDH6 CDIPT CDK2AP1 CDK2AP2 CDK5R1 CDKN2AIP CDKN2C CDON CDS2 CEACAM6 CEBPG CEMIP CENPC CENPF CENPL CENPU CEP120 CEP126 CEP43 CEP55 CEP63 CEP89 CERS1 CERS3 CFAP161 CFAP263 CFAP418 CGNL1 CHD7 CHD9 CHDH CHMP2A CHMP2B CHMP4C CHP2 CHRM1 CHRM2 CHRM3 CHRM5 CHST3 CIMAP1D CLCA2 CLDN1 CLDN19 CLEC14A CLEC17A CLIP4 CLN8 CLPB CLSPN CLSTN2 CLSTN3 CLVS1 CMTM3 CMTM4 CMTM6 CMTR2 CNGA3 CNIH1 CNNM2 CNNM4 CNR1 CNR2 CNTN1 CNTN3 CNTN5 CNTNAP3 CNTNAP5 COA5 COG2 COG8 COL18A1 COL1A1 COL4A2 COL6A5 COMMD9 COPA CORO2A COXFA4 CPAP CPD CPEB2 CPED1 CPSF7 CPXM2 CRACDL CREB3 CREB3L2 CREBL2 CRHR1 CRISP1 CRP CRTAM CRYBA4 CSGALNACT2 CSK CSRNP1 CST8 CTDSP1 CTNND1 CTPS2 CTRB1 CTSH CTSK CTSZ CTTNBP2NL CX3CL1 CX3CR1 CXADR CXCL9 CXCR2 CYB5D1 CYB5R5 CYBC1 CYP19A1 CYSLTR2 DAAM2 DAO DAP DCAF10 DCC DCTN4 DCTN5 DCUN1D1 DCUN1D2 DDC DDHD1 DDI1 DDR2 DECR1 DECR2 DELE1 DENND1B DENND2C DENND3 DENR DEPP1 DEXI DHFR DHFR2 DHX37 DIAPH2 DIP2B DIPK1C DLG3 DLGAP1 DLGAP3 DMRTC2 DNAH9 DNAJB14 DNAJC10 DNAJC11 DNAJC16 DNAJC22 DNAJC6 DNALI1 DNM2 DOK6 DPEP2NB DPH6 DPYS DPYSL2 DRC4 DRD2 DSCAM DSCC1 DTX1 DUOX1 DUSP28 DUSP6 DUSP7 DUXA DVL3 DYNLT1 DYRK4 DZIP1L E2F6 E4F1 EBNA1BP2 ECHDC2 ECHDC3 ECT2 EDEM1 EEF1A1 EEF1AKMT2 EFCAB8 EFHC1 EFNA5 EFNB3 EGFL7 EGR1 EHD3 EHMT2 EIF2AK2 EIF2B2 EIF4ENIF1 EIF5AL1 ELAC1 ELF5 ELK4 ELL3 ELMO3 ELMOD1 ELOVL2 ELP1 EMC1 EMCN EMILIN3 ENHO ENO1 ENPP5 ENPP7 ENTPD4 ENTREP2 EPB41L4A EPHA1 EPHA3 EPHX1 EPPIN-WFDC6 EPS8 ERBB2 ERBB4 ERC2 ERCC4 ERCC6 ERI1 ERLIN1 ESR1 ESRP2 ESRRB ETDB ETF1 ETS1 EXOC2 EXOC5 EXOC6 EXOC8 EXOSC2 EXOSC5 F13A1 F7 FAF1 FAF2 FAM107A FAM13B FAM13C FAM167A FAM168B FAM171B FAM20B FAM222A FAM229B FAM237B FAM240B FAM47E FAM47E-STBD1 FAM89B FAR1 FAS FAT2 FBXL20 FBXL3 FBXL5 FBXL7 FBXO30 FBXO31 FBXO36 FBXO39 FBXO41 FBXO5 FCAMR FCRL1 FER FGB FGD1 FGF16 FGFRL1 FGR FIBIN FICD FKBP5 FMO2 FNIP2 FOXC2 FOXK1 FOXN1 FOXP4 FOXRED1 FOXRED2 FRG2C FRMPD3 FSCN1 FSCN3 FSD2 FUCA2 FUNDC2 FURIN FUS FUT2 FUT5 FUT6 FUT8 FXR1 FZD3 G3BP1 G3BP2 GAB1 GABRA4 GABRA5 GABRB1 GABRB2 GABRB3 GABRR1 GADD45B GAGE1 GAL3ST3 GALC GALNT15 GANC GAREM2 GAS7 GATB GATC GATD1 GBP1 GBP2 GBP3 GBX2 GCH1 GCSAML GDF6 GFPT2 GFRA2 GHDC GID8 GIMAP1-GIMAP5 GIMAP4 GIMAP5 GIMAP6 GINS3 GIPC2 GIT2 GJC2 GK2 GLB1L2 GLIPR1 GLIS2 GLRA2 GLRX3 GM2A GMNN GNA11 GNAT1 GNB5 GNPTG GNS GOLM2 GPANK1 GPAT4 GPATCH11 GPN2 GPR151 GPR180 GPR37L1 GPR61 GPR65 GPR78 GPRASP3 GPSM2 GRAMD2A GRAPL GRHL2 GRHPR GRIK3 GRIN2B GRK7 GRXCR2 GSDMA GSN GSPT1 GSTM3 GSTT1 GTF2H3 GTF3C5 GUCA2A GUCD1 GYS2 H2AC11 H2AP HAAO HABP2 HAP1 HARS2 HAS2 HAS3 HCLS1 HDAC2 HECA HECTD3 HEMK1 HEPACAM HERPUD1 HGF HHIP HHIPL1 HIC2 HIF1AN HIGD2A HIP1 HKDC1 HLA-DOB HLA-DRA HLA-F HM13 HNRNPK HNRNPL HNRNPU HOGA1 HOXA13 HOXA4 HOXB13 HOXC12 HOXC8 HOXD11 HOXD4 HPGD HPS5 HPSE2 HS3ST1 HSD11B1L HSDL1 HSH2D HSPA12A HSPA6 HSPA9 HTR1D IAPP IBA57 ICOS IDH3B IDUA IFFO2 IFI44L IFIT1 IFITM10 IFNAR1 IFRD1 IGFBP4 IGFL2 IGSF3 IKBKB IKBKE IL13RA1 IL17RC IL21R IL2RA IL36RN IL4R IMP4 INCENP INF2 INHBA INHBC INPP5A IPCEF1 IQCK IQGAP3 IQSEC3 IRAK1BP1 IRX6 ISL2 ITFG2 ITGAM ITGB1 ITGB3 ITIH4 ITPKB ITPKC ITPR2 JAG2 JAK3 JAKMIP2 JOSD1 KANTR KAT14 KAZN KBTBD12 KCNA2 KCNA3 KCNG4 KCNH1 KCNJ6 KCNK15 KCNK3 KCNQ1 KCNQ3 KCTD10 KCTD15 KDM1A KDM3A KDSR KEAP1 KIAA0319 KIAA0513 KIAA1549L KIAA1586 KIAA1614 KIAA1755 KIF14 KIF17 KIF20B KIF6 KITLG KLF17 KLF8 KLHL14 KLHL30 KLHL36 KLK4 KLRC1 KLRC2 KLRC4 KMT2A KRABD4 KRR1 KRT38 KRT40 KRT7 KRT82 KRTAP5-6 KRTAP8-1 LBHD2 LCE1B LCE5A LCP2 LDB3 LGI3 LGI4 LHFPL4 LHX6 LILRA1 LILRB4 LIMD1 LIN28B LIN7A LINC02210-CRHR1 LIPG LIPN LMAN2L LMBR1 LMCD1 LNPEP LOXL3 LPAR3 LPCAT3 LRATD1 LRFN5 LRG1 LRIT2 LRP4 LRP8 LRRC14B LRRC27 LRRC38 LRRC40 LRRC4C LRRC58 LRRC8E LRRTM1 LSAMP LSM3 LTB4R LTB4R2 LUC7L LUC7L3 LUZP1 LYPD6 LYPLA1 LZTR1 MACROD2 MADCAM1 MAF1 MAGEA8 MAGI1 MAGI2 MAGOHB MAML1 MAMLD1 MAN1C1 MAN2A1 MAP10 MAP4K5 MAP7D1 MAP9 MAPK13 MAPK8IP2 MAPT MARCHF1 MARCHF5 MARCHF8 MARK1 MARK4 MASP1 MB21D2 MBLAC2 MBNL2 MBOAT2 MCC MCEMP1 MCHR2 MCM6 MDFI MDM4 MED14 MED28 MEDAG MEF2C MEGF10 MEMO1 MEOX1 MEOX2 METAP1 METAP2 METTL16 METTL24 MFAP3L MFAP4 MFSD2B MGAT3 MGLL MIMS2 MINDY2 MINDY4 MITF MKLN1 MKNK1 MLLT10 MLST8 MMAA MMAB MMD2 MMGT1 MMP11 MMP8 MN1 MNAT1 MOB2 MOB3C MOCS2 MOSPD2 MPP3 MPV17L2 MPZ MRAP2 MRAS MRE11 MRGPRX2 MRGPRX3 MROH1 MRPL17 MRPL22 MRPL28 MRPL3 MRPS25 MRRF MRTO4 MS4A1 MSH2 MSH6 MSI2 MSRB3 MTCL1 MTCL2 MTF2 MTMR9 MTNAP1 MTPAP MTURN MTUS1 MTUS2 MUL1 MVB12B MYCBP2 MYH13 MYH14 MYL1 MYL9 MYLK MYLK2 MYLK4 MYO16 MYO18A MYO1D MYOCD NAA10 NAA15 NAA35 NAALAD2 NAB1 NACC2 NAGA NAPA NAPEPLD NCAM2 NCKIPSD NCOA2 NCR3LG1 NDE1 NDOR1 NDRG3 NDST3 NDUFA8 NECAB3 NECTIN2 NEK9 NET1 NEUROD1 NEUROD4 NFASC NFATC2IP NFKBID NFKBIE NFX1 NFYB NHS NHSL2 NIPAL1 NIPAL2 NKD2 NKIRAS1 NKX3-1 NLE1 NME9 NOL3 NOL4L NOM1 NOP2 NOTCH1 NOTCH3 NOX1 NPHS2 NPR3 NR1H2 NR2E1 NR5A1 NRG4 NSA2 NSF NSUN4 NT5E NTN4 NTSR1 NUDCD1 NUDCD2 NUDT16 NUFIP2 NUP188 NUP210 NUP50 NUTM2D NUTM2G NWD1 NXPH3 OAS2 ODAM OGDH OGFR OMP OPN5 OPRL1 OPTC OR10A6 OR1L8 OR2A12 OR2A5 OR2AG2 OR2AT4 OR2T10 OR2T2 OR2V2 OR4Q3 OR51D1 OR51E1 OR51G2 OR52K1 OR56A1 OR5AS1 OR5D3 OR5K1 OR6B1 OR6C75 OR6N2 OR6P1 OR7D2 OR7D4 ORC2 OSBPL3 OSBPL8 OTC OXA1L OXCT1 OXSR1 P2RX6 P2RY6 P2RY8 P3H1 P3H4 P4HA1 PADI3 PAEP PAFAH2 PAGR1 PAICS PALM2AKAP2 PANX2 PAPOLG PAPPA2 PARG PARN PARP3 PARP8 PARVA PAX5 PCARE PCBP2 PCBP3 PCDH12 PCDH20 PCDH7 PCDHA1 PCDHA10 PCDHA11 PCDHA12 PCDHA13 PCDHA2 PCDHA3 PCDHA4 PCDHA5 PCDHA6 PCDHA7 PCDHA8 PCDHA9 PCDHAC1 PCDHAC2 PCDHGA1 PCDHGA10 PCDHGA11 PCDHGA12 PCDHGA2 PCDHGA3 PCDHGA4 PCDHGA5 PCDHGA6 PCDHGA7 PCDHGA8 PCDHGA9 PCDHGB1 PCDHGB2 PCDHGB3 PCDHGB4 PCDHGB5 PCDHGB6 PCDHGB7 PCDHGC3 PCDHGC4 PCDHGC5 PCLAF PCLO PCNP PCP4L1 PCYT1A PDCD2 PDE12 PDE1C PDE3A PDE3B PDE6C PDE6D PDE7B PDE8B PDGFD PDZD2 PDZD8 PEAK1 PEG3 PEX11G PEX7 PFKFB4 PFKL PGAP1 PGBD4 PGK1 PGM2 PGP PGPEP1 PGR PHF11 PHF7 PHYHIP PI15 PIAS3 PICALM PIGR PIGU PIGZ PIK3C2A PIK3C3 PIK3CA PKD2 PKDREJ PKNOX2 PKP2 PLA2G2D PLA2G3 PLBD2 PLCB3 PLEK PLEKHB1 PLEKHB2 PLEKHM1 PLEKHM3 PLIN5 PLN PLPBP PLPP7 PLPPR2 PLXDC2 PLXND1 PM20D2 PML PNISR PNMA8B PNO1 PNOC PNP PNPLA5 POFUT1 POLD4 POLDIP2 POLQ POLR1A POLR1E POLR2J POLR3F POM121 PON1 POU4F1 PPARGC1A PPCDC PPFIBP1 PPM1K PPM1L PPM1M PPP1R12B PPP1R1A PPP2R1B PPP6R3 PPT2 PRAG1 PRDM11 PRDM4 PRELID3A PRH2 PRIM1 PRKAA2 PRKAB2 PRKAG3 PRKAR2A PRKCQ PROCA1 PROK1 PROX1 PRPF40A PRPS1 PRPSAP1 PRR23E PRR27 PRR3 PRSS54 PSAPL1 PSCA PSEN2 PSG5 PSME3 PSTPIP1 PTCD3 PTMA PTPN18 PTPN7 PTPRB PTPRR PTPRT PUM2 PUS7L PXN QPCTL QSER1 QTRT2 R3HCC1 R3HDM4 RAB11B RAB11FIP3 RAB11FIP4 RAB21 RAB29 RAB30 RAB31 RAB36 RAB37 RAB3C RAB44 RAB5B RABAC1 RAD18 RALGAPA2 RANBP10 RANBP3 RAP2B RASA3 RASEF RASGEF1C RASGRP4 RASSF10 RASSF3 RASSF9 RBM8A RBMS1 RCAN3 RCCD1 REEP6 REL RETREG3 RETSAT RFTN1 RGPD1 RGPD2 RGS19 RGS8 RHAG RHEX RHOJ RHOXF1 RIC3 RIF1 RILP RIMOC1 RIN3 RIOK3 RIOX2 RIPPLY3 RMI2 RMND5A RND1 RND3 RNF141 RNF152 RNF168 RNF169 RNF170 RNF19B RNF20 RNF24 RNF4 RNLS RNPEPL1 RNPS1 ROCK1 ROPN1B RP1L1 RPA1 RPL13A RPL22 RPL35A RPL37A RPL4 RPP30 RPS10-NUDT3 RPS14 RPS8 RRAGC RREB1 RRM1 RRM2 RRP36 RSKR RSPH9 RTKN RTL6 RTL8B RUFY3 RUFY4 RUNX3 RYBP RYR3 S100B S100PBP S1PR5 SACM1L SALL2 SAMD15 SAMD5 SAP130 SART3 SBNO1 SC5D SCAMP4 SCARB2 SCIN SCML2 SCN4A SCN4B SCN5A SCNN1D SDE2 SDK1 SDK2 SDSL SEC14L4 SEC22B SEC22C SEC23IP SEC24A SECISBP2L SEL1L3 SELENOO SELL SEM1 SEMA3A SEMA3E SEMA3F SEMA3G SEMA5A SEMG1 SEPTIN6 SEPTIN7 SERAC1 SERF2 SERPINB1 SERPINB10 SERPINB7 SERPIND1 SERTM2 SESN3 SETD2 SETD5 SETD9 SF3A1 SFMBT2 SFT2D2 SFXN2 SGPP1 SGPP2 SH2B3 SH3BP2 SH3D19 SH3PXD2B SHD SHISA7 SHTN1 SIGMAR1 SIX6 SKAP2 SKI SKIC3 SKP1 SLA2 SLAIN1 SLAMF8 SLC10A6 SLC12A7 SLC13A5 SLC16A3 SLC17A4 SLC17A6 SLC17A7 SLC22A2 SLC24A4 SLC25A12 SLC25A17 SLC25A53 SLC26A4 SLC28A3 SLC2A4 SLC2A9 SLC31A1 SLC34A1 SLC35D2 SLC35E2B SLC35F5 SLC37A1 SLC38A12 SLC38A7 SLC39A14 SLC41A1 SLC46A2 SLC47A1 SLC4A1 SLC4A8 SLC5A12 SLC6A1 SLC6A19 SLC7A11 SLC7A6OS SLC9A2 SLCO1B3 SLCO5A1 SLFN12 SLFNL1 SLITRK1 SLITRK3 SLX4IP SMC1A SMC2 SMC4 SMG6 SMIM33 SMIM8 SMOC1 SMR3B SMURF1 SMURF2 SMYD4 SNRPB2 SNRPG SNTB1 SNTG1 SNX1 SNX12 SNX18 SNX21 SNX24 SNX27 SNX29 SNX5 SOBP SOCS4 SOCS5 SOCS7 SORBS1 SOX10 SP3 SP8 SPACA9 SPAG9 SPATA17 SPEG SPEN SPINK7 SPR SPRR2B SPRR2E SPRTN SPRY2 SPRY3 SRC SRCIN1 SREBF2 SREK1IP1 SRF SRP19 SRPX2 SRR SRSF1 SRSF10 SRSF3 SRSF6 SRSF8 SSTR5 ST3GAL6 ST8SIA2 ST8SIA3 STAC2 STAG1 STARD4 STAT3 STBD1 STK26 STK38 STK38L STMN1 STMN3 STOML1 STRIP2 STS STUM STX16 STX17 SUCNR1 SULT1B1 SUMO3 SUPT6H SURF2 SUSD4 SV2C SYN1 SYNDIG1 SYNGAP1 SYNGR2 SYNGR3 SYT16 SYT17 SYT5 SYTL3 SZT2 TAF1B TAF3 TAL1 TAS2R1 TAS2R20 TAX1BP1 TBC1D10C TBC1D14 TBC1D19 TBC1D7 TBCB TBCEL TBL1XR1 TBX5 TCAF1 TCEAL3 TCEAL6 TCF23 TCN2 TEK TERF1 TERF2 TESMIN TEX2 TEX22 TFAM TFDP1 TFDP2 TFDP3 TGDS TGFB1 TGFBR1 TGFBR2 TGFBRAP1 TGM3 TGM4 TGS1 THBS1 THOC5 THRB TIGD5 TIGD6 TK2 TLR2 TLR4 TM2D2 TMBIM6 TMC2 TMED8 TMEM115 TMEM117 TMEM120B TMEM123 TMEM131 TMEM156 TMEM164 TMEM185B TMEM220 TMEM221 TMEM231 TMEM234 TMEM252 TMEM255A TMEM268 TMEM273 TMEM41B TMEM43 TMEM63C TMEM9 TMLHE TMOD3 TMPRSS11D TMPRSS15 TMSB15A TMT1B TNFAIP1 TNFRSF10D TNFRSF1B TNFRSF25 TNKS2 TNNI1 TNRC6C TNS1 TNS3 TOX3 TOX4 TP53I11 TP53INP1 TPCN2 TPI1 TPST2 TRAF2 TRAF3 TRAPPC9 TRHDE TRIL TRIM14 TRIM26 TRIM29 TRIM46 TRIM50 TRIM59 TRMT13 TRMT5 TRMU TROAP TRPC5 TRPC6 TRPV3 TSC22D2 TSEN34 TSKU TSLIG2 TSPAN14 TSPAN18 TSPAN3 TSPYL1 TSPYL4 TTC29 TTC39B TTC7A TTYH2 TUBB4A TUFT1 TUNAR TWIST1 TXNDC17 TXNIP TXNL4A TXNRD1 TXNRD2 TXNRD3 TYRP1 U2SURP UBB UBE2A UBE2N UBE2QL1 UBE3A UBE4A UBL7 UBLCP1 UBR1 UBR4 UBTD2 UEVLD UFL1 ULBP1 ULBP3 UMAD1 UNC119 UNC45B UNC5C UNCX UQCC3 UQCR10 USF1 USO1 USP12 USP21 USP27X USP30 USP35 USP43 USP51 USPL1 UTP25 UTP4 UVRAG UVSSA VAMP1 VAMP3 VANGL1 VAPB VAT1L VCPIP1 VEGFD VIPAS39 VIPR1 VIRMA VMP1 VOPP1 VPS13C VPS18 VPS26B VPS26C VPS33B VPS35 VPS41 VSIG10 VSNL1 VSTM5 VSX2 VTA1 VTN VWA8 VWC2 WBP11 WDFY1 WDFY2 WDPCP WDR35 WDR44 WDR5 WDR5B WDR89 WFDC1 WFDC10B WNT16 WNT2 WNT4 WWC3 WWTR1 XAF1 XBP1 XCL1 XIRP2 XKR5 XKR9 XPO4 XRCC1 XRCC5 XRRA1 XYLT2 YBX1 YIPF1 YIPF3 YPEL1 YWHAZ ZBTB11 ZBTB18 ZBTB26 ZBTB38 ZBTB40 ZBTB7B ZBTB9 ZC3H12A ZC3H8 ZDHHC11 ZDHHC11B ZDHHC15 ZDHHC22 ZDHHC23 ZEB2 ZFAND4 ZFAND5 ZFP28 ZFP30 ZFP69B ZFP90 ZFP92 ZFYVE26 ZFYVE27 ZHX1 ZIC4 ZKSCAN4 ZMAT3 ZMYND10 ZNF100 ZNF101 ZNF107 ZNF132 ZNF134 ZNF143 ZNF154 ZNF155 ZNF185 ZNF189 ZNF208 ZNF215 ZNF234 ZNF251 ZNF260 ZNF267 ZNF268 ZNF280C ZNF285 ZNF286A ZNF287 ZNF317 ZNF319 ZNF324 ZNF326 ZNF334 ZNF337 ZNF365 ZNF385D ZNF432 ZNF460 ZNF468 ZNF471 ZNF480 ZNF485 ZNF514 ZNF516 ZNF518A ZNF527 ZNF543 ZNF556 ZNF558 ZNF559 ZNF561 ZNF568 ZNF57 ZNF572 ZNF576 ZNF581 ZNF583 ZNF593 ZNF620 ZNF652 ZNF674 ZNF70 ZNF71 ZNF710 ZNF740 ZNF747 ZNF764 ZNF773 ZNF791 ZNF808 ZNF81 ZNF814 ZNF821 ZNHIT6 ZNRF1 ZPR1 ZRANB2 ZSCAN12 ZSCAN2 ZSCAN32 ZSWIM6 ZXDB ZYG11B
Column: sj-xlsx-1-dos-10.1177_15593258221128744.xlsx-Sheet1-Unnamed_1
Caption: Supplemental Material - Potential Functions of the tRNA-Derived Fragment tRF-Gly-GCC Associated With Oxidative Stress in Radiation-Induced Lung Injury  Click here for additional data file

Paper: PMC9513591
